Gene lists read by software from the paper's tables and supplementary files (Rummagene). Names were converted to human gene symbols, whatever the organism studied; row order is not kept.

Genes (14): COL14A1, CYP4B1, DCN, FBLN5, GALNT16, ITGA9, KRTAP22-2, MYT1L, NFASC, OGN, PLAAT5, RNF180, TSKS, ZFPM2
Column: DataSheet2.doc-0-Gene_Symbol_2
Caption: Click here for additional data file

Genes (13): ASPN, CCDC80, DACT1, DDHD1, EPHA3, INMT, MAGEC3, NFKBIA, SVOP, TEK, THBS2, TNS1, ZIM3
Column: DataSheet2.doc-0-Gene_Symbol_5
Caption: Click here for additional data file

Genes (16): ADGRA2, CNTN4, DLGAP1, EFEMP1, ERG, F2R, FMO2, GABRG1, GHSR, KRTAP19-7, LDB2, MYH11, NMUR1, OR2B3, PPP1R12B, ZDHHC15
Column: DataSheet2.doc-0-Gene_Symbol_7
Caption: Click here for additional data file

Paper: PMC8815461
